Gene lists read by software from the paper's tables and supplementary files (Rummagene). Names were converted to human gene symbols, whatever the organism studied; row order is not kept.

Genes (24): DIO1, DIO2, DIO3, GPX1, GPX2, GPX3, GPX4, GPX6, MSRB1, SELENOF, SELENOH, SELENOI, SELENOK, SELENOM, SELENON, SELENOO, SELENOP, SELENOS, SELENOT, SELENOV, SEPHS2, TXNRD1, TXNRD2, TXNRD3
Column: v1.xml-Table_1-Gene_Symbol

Paper: PMC2764002
